Gene lists read by software from the paper's tables and supplementary files (Rummagene). Names were converted to human gene symbols, whatever the organism studied; row order is not kept.

Genes (6): APTX ARHGAP31 CLDN11 KRIT1 MAG OAT
Column: sensors-22-05518.nxml--Acronym
Caption: actual states at the disposal of the navigation system. Its components are listed in **Table 1**  Components of sensed trajectoryACCGYRMAGGNSSOSPOATTASAOAAOSCAM

Paper: PMC9370995
